Paper: PMC5722201 (part 3 of 14)
Source: Rummagene, which extracts columns of genes from supplementary tables. Genes are given as human symbols even where the study used another organism, and not in the table's order.

Column: NIHMS74480-supplement-Supplementary_Dataset_2.xlsx-S1_Gene_signatures_List-Unnamed_38; NIHMS74480-supplement-Supplementary_Dataset_3.xlsx-S1_Gene_sets_full_List-Unnamed_38
Caption: lines and their corresponding parental tissues against 159 published cancer gene-sets (Fig. 3d and **Supplementary Datasets 2**)
Genes (111): ABHD2, ACP3, ACTR3, ADRA2A, AKR1C1, ALDH1A1, ALKAL2, AR, B4GALNT1, BAMBI, C3, C4BPA, C9, CD37, CD55, CEP97, CLIC3, CP, CTPS2, CTRC, CWF19L1, DCLRE1A, DHRS2, DIO1, DLK1, DMGDH, DRAM1, DTYMK, ENG, ESR1, FAM222A, FMO3, FOS, GBA1, GBE1, GBF1, GLDC, GRB10, GSTA4, HCFC1, HEXA, HK1, HNF1B, HSDL2, ID2, IER3, IGFBP2, ITPR1, JAG1, KCNJ8, KCNK5, KIF18B, KLHDC1, LANCL1, LGALSL, LIPC, LMO4, LY6E, MAPK1, MAT1A, MED28, METTL17, MRPL13, MTARC1, NANOG, NQO2, NSUN6, NUP133, NUP205, ORM2, PAH, PAPLN, PEMT, PGM2, PIP4K2B, PON2, PP2D1, PRUNE1, PSRC1, RASAL3, RBM12, RCL1, RLF, RPL10A, RPS6KC1, SELENOW, SEMA4G, SERPINB13, SIKE1, SLC2A2, SLC2A9, SLC8A1, SLCO3A1, SLPI, SMARCD3, SOCS3, SPARC, SPON2, SRD5A1, SUZ12, SZT2, TLK1, TMEFF1, TMEM45B, TMSB10, TOMM20, TTR, VDR, VN1R1, VPREB1, ZNF688

Column: NIHMS74480-supplement-Supplementary_Dataset_2.xlsx-S1_Gene_signatures_List-Unnamed_39; NIHMS74480-supplement-Supplementary_Dataset_3.xlsx-S1_Gene_sets_full_List-Unnamed_39
Caption: lines and their corresponding parental tissues against 159 published cancer gene-sets (Fig. 3d and **Supplementary Datasets 2**)
Genes (108): AGR2, AK4, ALAD, ALB, ANLN, ANXA2, APOC3, ATP6V1D, BCL2, BLCAP, BPNT1, BYSL, CA2, CA3, CCT7, CD320, CDK4, CDKN1A, CENPA, CIDEA, CSE1L, CSN3, CTSC, CUX2, DAB1, DACT3, DDR1, DDR2, DST, E2F3, ECT2, EIF4EBP2, ENTPD5, F11R, F12, F9, FANCI, FBRS, FKBP5, GLCCI1, GLIS2, GRAMD2B, GRB7, GRHPR, GSX1, HEXA, HPD, HSD11B1, IGF1, IL19, ITGAV, KANSL1, KIF20A, KMT2A, KRT23, LAMP2, LGR5, LIFR, LRRC37A2, LY6E, LY86, MAP3K5, MAPK13, MAST3, ME1, MMP11, MSMO1, MT1M, NT5DC2, PAFAH1B3, PEX2, PGLYRP2, PLPP3, PLTP, PNMA1, POU2F2, PPOX, PRMT1, PXMP2, RAD51B, RGN, RGS5, RPL23A, RPS6KA4, SEMA5A, SHMT1, SLC16A1, SLC25A22, SLC2A10, SLC6A2, SLC7A6, SLCO6A1, SLPI, SNTB1, SPINT2, SSB, SSR1, TENM2, TGOLN2, TLR10, TMCO1, TMEM260, TRANK1, TRIB2, TXNIP, UBE2J1, WIPF1, ZNF30

Column: NIHMS74480-supplement-Supplementary_Dataset_2.xlsx-S1_Gene_signatures_List-Unnamed_40; NIHMS74480-supplement-Supplementary_Dataset_3.xlsx-S1_Gene_sets_full_List-Unnamed_40
Caption: lines and their corresponding parental tissues against 159 published cancer gene-sets (Fig. 3d and **Supplementary Datasets 2**)
Genes (107): ACOX2, ACTG1, AKR1C4, ALDH1B1, ALDH6A1, ANP32E, APCS, ARL5B, ARL6IP5, ASPA, ASPSCR1, ATAD2, ATP6V0E2, C1R, C4BPA, CA8, CACNB1, CCNB1, CFAP184, CPB2, CPNE2, CTNND1, CUX2, CXCL16, CYP3A7, CYP8B1, DCT, DDB1, DNASE2B, DVL1, ENG, EVC2, F8A1, FEN1, FGL2, G6PC1, GALNT7, GARNL3, GC, GNG13, GPC3, GSS, HABP2, HAO1, HDAC9, HMGN5, HMOX1, ISCA1, KCNK1, LDAF1, LIPC, LIPT2, MAN1B1, MIGA2, MKKS, MME, MMP12, MST1, NCAPG2, NCK1, NCOA2, NCOA4, NETO2, NID1, NIFK, NR1I3, NT5E, PALM3, PCF11, PCNA, PCP4L1, PEX5, PFDN4, PFN2, PHGDH, PIAS4, PIPOX, PNMA3, PPOX, PRSS53, PTRH1, RBM5, RND3, S100A9, SEMA3C, SFXN1, SIRPA, SIRT1, SLC1A2, SMIM26, SPAG8, SPTBN1, SULT1B1, TFRC, TIA1, TYMS, TYRO3, UAP1L1, UROC1, VASP, VIL1, WNK3, WNT10B, XPNPEP3, ZBED1, ZEB2, ZNF180

Column: NIHMS74480-supplement-Supplementary_Dataset_2.xlsx-S1_Gene_signatures_List-Unnamed_41; NIHMS74480-supplement-Supplementary_Dataset_3.xlsx-S1_Gene_sets_full_List-Unnamed_41
Caption: lines and their corresponding parental tissues against 159 published cancer gene-sets (Fig. 3d and **Supplementary Datasets 2**)
Genes (107): ACAT1, ADAMTS4, ADCY3, ADGRA3, ADH5, ADH6, ALOX5AP, APP, APRT, ARHGAP35, ARHGEF10L, ARPC1A, ASCL1, BCL10, C8B, CCNA2, CCNY, CD63, CFI, CLDN15, COL1A1, CORO2A, CRYM, CSTB, CUX2, CXCL8, CYP2E1, DCPS, DDR1, DLST, DNAJB11, DSC1, DVL2, DYNLT1, EGR1, ETFDH, FGL2, GADD45B, GATM, GPM6A, GSTM2, H2AC8, H4C15, HBP1, HMGB4, HSFX1, HYAL1, IL1R1, IRF6, ITIH2, KIF20A, LAMB1, LLGL2, LPAR2, LPGAT1, MEOX2, MME, MTUS1, NAAA, NALF1, NAMPT, OAT, OR2AG1, PBX1, PIPOX, PLCD4, PLP2, PNLIP, PNPO, PPP1R3B, PPP6C, PROM1, PTP4A2, QPCT, RAB11FIP3, RBMX, RFNG, RGN, ROBO1, SCD5, SERPIND1, SLBP, SLC22A1, SLC30A10, SLC38A1, SLC39A10, SLC5A6, SLCO3A1, SMYD2, SRSF7, TBC1D5, TBC1D8, TCN2, TERF1, TLR3, TMEM176B, TRAP1, TRIM42, TRIP10, TTC9, UBE2D3, VCAN, VCPIP1, XDH, XPO7, YAP1, ZNF721

Column: NIHMS74480-supplement-Supplementary_Dataset_2.xlsx-S1_Gene_signatures_List-Unnamed_42; NIHMS74480-supplement-Supplementary_Dataset_3.xlsx-S1_Gene_sets_full_List-Unnamed_42
Caption: lines and their corresponding parental tissues against 159 published cancer gene-sets (Fig. 3d and **Supplementary Datasets 2**)
Genes (106): ABHD2, ACP2, ACSL5, AK3, ALAD, ANKRD7, APCS, AURKA, AURKB, B4GALT6, CBX3, CCDC170, CD36, CETN2, CFHR1, CLDN3, COPA, COX5B, CTPS1, CYP1A2, CYP2E1, CYP4V2, DCTN3, DDX18, DHTKD1, EFNB1, EFNB2, EGF, EGFR, EIF6, ELAPOR1, ELK4, ELOC, ENPEP, EPHX3, F8, FAM228A, FCER1G, FGL1, FRMD3, GAS6, GCHFR, GKAP1, GLRX3, GNG2, GRAMD2B, HAL, HK2, HLA-DOA, IDH3A, IGDCC4, IGF2, IQGAP1, ISCA1, KCNAB2, KHK, KLB, KLKB1, KMT2A, LEFTY1, LPIN1, LPL, LRPPRC, MAT1A, MCOLN3, MERTK, MLPH, NDUFAB1, NEK2, NELFE, NFYC, NID1, NKD1, NLRC5, NUCB2, OLFM4, PCDHGB5, PLAT, PNMA6A, PYGL, RAB25, RBFOX2, RBM14, RFC2, RNASE4, RNASE6, RPS4X, SDHAF3, SEC14L4, SELENBP1, SGCE, SLC37A4, SLC44A3, SLC8A1, SOAT1, SOCS5, SOCS7, SOX9, STARD5, STC2, SUZ12, TFR2, TTC6, TTF2, UBE2V2, XK

Column: NIHMS74480-supplement-Supplementary_Dataset_2.xlsx-S1_Gene_signatures_List-Unnamed_43; NIHMS74480-supplement-Supplementary_Dataset_3.xlsx-S1_Gene_sets_full_List-Unnamed_43
Caption: lines and their corresponding parental tissues against 159 published cancer gene-sets (Fig. 3d and **Supplementary Datasets 2**)
Genes (100): ACOX2, ADAM8, AK3, ALKAL1, ARMC3, BAMBI, BARX2, BCO2, BHMT, C8B, CACNA1D, CCL16, CCNB1, COL18A1, COMMD8, CPS1, CUL5, CXCR4, CYP7A1, DARS2, ECH1, EGFR, ETNK2, FABP4, FABP5, FADS1, FBLN2, FBP1, FGG, GCFC2, GINS1, GPLD1, GREB1, GSTM2, ID1, IRGM, ITGB6, KCTD17, LPCAT3, MCM3, MTARC2, MYLK, NAP1L1, NASP, NCAM1, NPC1, OTC, P2RX4, PAFAH1B2, PC, PEMT, PEX2, PHGDH, PHKA2, PHYH, PKIA, PKLR, PPL, PROZ, PSMB3, PSMD14, PSMG1, RAB3IL1, RALY, RDH16, REG1A, RPL36, RPP21, RPUSD4, SERPINA1, SERPINB9, SERPINE2, SGK1, SIK3, SKA1, SLC16A3, SLC24A1, SLC25A22, SLC26A3, SLC27A2, SLC2A8, SPARC, SRCIN1, SUCLG2, SULF2, TEX10, TLE6, TMEM100, TMTC2, TNFAIP3, TP53BP2, TSPAN3, TUBE1, UNC45A, UQCRQ, USP49, VLDLR, XRCC6, XYLT1, ZDBF2

Column: NIHMS74480-supplement-Supplementary_Dataset_2.xlsx-S1_Gene_signatures_List-Unnamed_44; NIHMS74480-supplement-Supplementary_Dataset_3.xlsx-S1_Gene_sets_full_List-Unnamed_44
Caption: lines and their corresponding parental tissues against 159 published cancer gene-sets (Fig. 3d and **Supplementary Datasets 2**)
Genes (99): ABCB5, ABCC4, ACBD5, ACSM3, ALDH1L1, ALDH8A1, APLNR, APRT, AQP8, AR, ASPA, C1R, CAPRIN2, CCN1, CDC50B, CDH15, CDKN3, CENPV, CFHR2, CLDN14, CXCL9, CYP17A1, CYP39A1, DHRS1, EGR1, EIF3F, ETS2, FBXO5, FCF1, FMO3, FOXA3, GADD45A, GLUD2, GSTO1, H2AC8, H4C16, HAL, HAO1, HERPUD1, HGD, HMGCS1, HMGN2, HSPA4, ID2, IFI30, IFITM1, IL17RB, IMMP1L, ISYNA1, ITGB2, KLK7, KMO, LBR, LGALS3, LOXL1, LSR, MPZL1, N4BP2L1, NDUFB8, NIPSNAP2, NT5E, OAT, ONECUT2, PALLD, PCK1, PRSS8, PTPN21, QDPR, RAB8A, RBM3, RNASE4, SLC17A4, SLC1A4, SLC2A2, SLC35D1, SLC5A6, SMAD5, SPATS2, SQOR, SRSF6, SSBP4, SSX5, STAB2, STX5, SUN1, TEAD4, TFRC, TIPIN, TLR5, TM9SF4, TMPRSS6, TNFRSF13C, TTC36, UBE2S, UGGT1, UPF3A, UTP20, VNN1, WIPF1

Column: NIHMS74480-supplement-Supplementary_Dataset_2.xlsx-S1_Gene_signatures_List-Unnamed_45; NIHMS74480-supplement-Supplementary_Dataset_3.xlsx-S1_Gene_sets_full_List-Unnamed_45
Caption: lines and their corresponding parental tissues against 159 published cancer gene-sets (Fig. 3d and **Supplementary Datasets 2**)
Genes (103): AGXT, ALDH1A1, ALDH7A1, ALDOB, ANGPTL3, ARAP2, ATM, BZW2, CDC25C, CDS1, CEP112, CFHR1, CFI, CHN1, CHST7, CLDN10, COL5A2, CREB1, CSF1R, CTNNBL1, CXCR4, CYP39A1, CYP7B1, DAAM1, DBF4, DCPS, DDC, DRAM1, DUSP14, EFCC1, EIF4A3, ELANE, ENPP2, EP300, EPDR1, FMO3, GATM, GPC3, HJURP, HNRNPR, HSD17B4, IDNK, IGF1, ITGB2, KIF4A, KLK5, LAIR2, LANCL2, LECT2, LGALS9, LPL, LTBP2, MAP3K20, MT1M, MTTP, MYCN, NBPF1, NUDT3, NUSAP1, PAPSS2, PBK, PCM1, PDK4, PHLDA2, PLAT, PLCB1, PPP1R1A, PPP1R1B, PSMB3, PSMB9, PTPRE, RARG, RDH16, RFTN1, RHOBTB1, RHOC, S100A14, SEMA3C, SH3YL1, SLC22A1, SLC22A5, SLC25A47, SLC25A51, SLC27A1, SLC38A1, SNAI2, SOHLH2, SPMIP4, SREBF2, SULT1C2, SWI5, TCEAL9, TGFB1, TMEM204, TTBK1, TTR, TUBA4A, TUSC2, UBAP2L, UCHL5, VIL1, ZFX, ZG16

Column: NIHMS74480-supplement-Supplementary_Dataset_2.xlsx-S1_Gene_signatures_List-Unnamed_46; NIHMS74480-supplement-Supplementary_Dataset_3.xlsx-S1_Gene_sets_full_List-Unnamed_46
Caption: lines and their corresponding parental tissues against 159 published cancer gene-sets (Fig. 3d and **Supplementary Datasets 2**)
Genes (101): ABCB4, ACSL1, ACSL4, ADRB2, AMBP, AMOTL1, ANXA2, ARHGAP29, ATP6V0E2, BHMT, BIRC5, BTC, BTG3, C1QTNF3, CAPZA2, CASP9, CCNB2, CDA, CDC14B, COL4A2, CPM, CPN2, CTH, CYP2C8, CYP2E1, CYP4F12, DARS1, DDX28, DNAJA1, DPT, DTYMK, ECHS1, ELF3, ETS2, FCER1G, FGFR4, FKBP11, GABRE, GHR, GLUL, HAAO, HSPB1, IGFBP6, IMPA2, KYNU, LDAF1, LECT2, LRPPRC, LY6E, MAPK13, MATN4, MMS22L, MYO5C, MYOM1, NADK2, NCK2, NHLRC1, NOS2, NRP2, OR4C13, PCDHB14, PCK1, PELI2, PER3, PGLYRP1, PITX2, PLA2G1B, PLCE1, PNMA6A, PPP1R18, RALY, RCE1, RHOBTB3, RIDA, RPL36, RPS3, RSU1, RUVBL2, SC5D, SERPINA6, SH3GL1, SLC1A4, SLC20A1, SLC27A5, SLC28A1, SLC30A1, SLC48A1, SMARCA1, STK39, STMN1, SUCO, TGFBR1, THBS1, TNXB, TPM1, TSPAN3, UBE2S, UQCC2, WASF1, YBX3, ZBTB22

Column: NIHMS74480-supplement-Supplementary_Dataset_2.xlsx-S1_Gene_signatures_List-Unnamed_47; NIHMS74480-supplement-Supplementary_Dataset_3.xlsx-S1_Gene_sets_full_List-Unnamed_47
Caption: lines and their corresponding parental tissues against 159 published cancer gene-sets (Fig. 3d and **Supplementary Datasets 2**)
Genes (98): ANXA1, ANXA5, APOB, ARHGAP29, B3GALT1, CASP4, CCNB2, CDK1, CFH, CFHR4, CFP, CHKB, CHRM3, CNN1, COL11A2, COL16A1, COL9A2, CRYAA, CYCS, DACH1, DCTPP1, DDR2, DR1, EGFR, EIF4B, ERCC5, ERGIC2, ESR1, FABP5, FBXW11, FTMT, FZD8, G0S2, GIMAP5, GOT2, GPR35, GRM5, GSDMB, H4C14, HIP1R, HMGCS2, HOXD1, HPF1, HPGD, HSD11B1, ITIH4, ITIH5, KIF20A, KRTAP9-9, LAMP1, LGALS4, LRRC8B, MANF, MBTPS2, NAE1, NAP1L1, NCAM1, NETO2, NHERF1, NKD1, PCDHGB6, PDCD4, PDK1, PIEZO2, PIP4K2A, PLA2G6, PLEK2, PLIN1, PNLIP, POGK, PRLR, PSEN2, PSMA3, RAB17, RAMP3, RETREG1, RREB1, SCD, SLC16A10, SLC24A3, SLC2A4, SLC38A1, SLC38A4, SLC7A4, SLC7A7, SNRPE, SPTLC2, SRPK1, TAFA4, TCEAL8, TDO2, TIRAP, TOMM34, TOP2A, UGT2B15, VPS4B, VSNL1, YKT6

Column: NIHMS74480-supplement-Supplementary_Dataset_2.xlsx-S1_Gene_signatures_List-Unnamed_48; NIHMS74480-supplement-Supplementary_Dataset_3.xlsx-S1_Gene_sets_full_List-Unnamed_48
Caption: lines and their corresponding parental tissues against 159 published cancer gene-sets (Fig. 3d and **Supplementary Datasets 2**)
Genes (97): ABHD15, ABHD3, ABR, ACAA1, ACOT4, ACOX1, ACSL1, ACTG1, ACTR3, ALDH1L1, ALDOA, ANGEL2, ANXA1, ANXA2, BICDL1, BTBD8, CAP2, CCDC74A, CD53, CDH1, CDK19, CELSR1, COL27A1, COXFA4L3, DCN, DCT, DNAJC12, DRG2, DUX4, ECHDC2, EHHADH, ENPP1, EPHX1, EPM2AIP1, FABP4, FAM222A, FANCC, FARSA, FBXW4, GLYAT, GMNN, GOLT1B, GPR37, GRAMD1C, GSDMD, H4C3, HMGCS2, HNRNPA1, HSD17B10, IFTAP, IGFBP2, KANSL1, KYNU, LASP1, LECT2, LEPR, LPA, LRRC1, MAPK13, MBNL2, MFSD2A, MLXIPL, MRPL22, NAV1, NFKBIZ, NGRN, NOP56, NR2C1, PDGFRB, PIK3R1, PLAT, PSME2, PTGES3, PTH2R, RBMS1, RETREG1, RIT2, RNF19A, RPS16, SDR9C7, SLC35D2, SLC6A8, SMAD9, SOS1, SRSF2, TMEM176B, TNFRSF10B, TNNT1, TNPO1, TWF2, TYROBP, UBE2K, UGCG, USP18, VARS2, YPEL1, ZNF185

Column: NIHMS74480-supplement-Supplementary_Dataset_2.xlsx-S1_Gene_signatures_List-Unnamed_49; NIHMS74480-supplement-Supplementary_Dataset_3.xlsx-S1_Gene_sets_full_List-Unnamed_49
Caption: lines and their corresponding parental tissues against 159 published cancer gene-sets (Fig. 3d and **Supplementary Datasets 2**)
Genes (97): AASS, ACSL1, ADIPOR2, AKAP11, AKAP13, ANGPTL8, ANXA2, BAAT, BLNK, BTG2, BUB1B, C4BPA, CAD, CDY1, CGREF1, CLCNKA, COL6A3, CRYZ, CSTB, CUL1, CYP2J2, CYP4F2, DBP, DHTKD1, DMAC2, EBNA1BP2, ELOVL2, ENO2, EPS8L2, ERRFI1, FAM20C, FGF20, FHL3, FTCD, GADD45B, GALNT1, GIPC2, GJB5, GSTM1, GSTM2, H1-6, H4C13, H4C4, HADH, HMGCR, HPX, HSPA8, IGF1, ITGB5, JAG2, LAS1L, LCN1, LTBP3, MAF1, MCM2, MFGE8, MMP8, MTHFD1, MYOM1, NENF, NIPSNAP1, NOP53, PCK1, PDLIM7, PFKL, PGAM4, PHF3, PLSCR1, PRKCD, PTBP2, RCC2, RORC, RPS27A, RWDD3, SAA4, SELENBP1, SFT2D1, SKIC3, SLC3A1, SLC48A1, SLC67A2, SLC6A12, SPPL2B, SRM, TLE2, TLR1, TPR, TSC22D2, TTC3, USP12, USP54, WNT2, ZDHHC14, ZKSCAN1, ZNF14, ZNF605, ZSCAN18

Column: NIHMS74480-supplement-Supplementary_Dataset_2.xlsx-S1_Gene_signatures_List-Unnamed_50; NIHMS74480-supplement-Supplementary_Dataset_3.xlsx-S1_Gene_sets_full_List-Unnamed_50
Caption: lines and their corresponding parental tissues against 159 published cancer gene-sets (Fig. 3d and **Supplementary Datasets 2**)
Genes (95): A1CF, ABHD14B, ACSM1, ADM, AKR1C3, ANXA2, BAAT, BACE2, BSG, C1S, C8A, CAPNS2, CBX3, CCDC43, CCND2, CEMIP, CFTR, COL1A1, CYP2F1, CYP4F3, DDX1, DMBT1, DNAJA4, DYNLL1, ELANE, EPHX1, ERLIN1, EXD3, EXPH5, F11R, FABP2, FABP3, FDFT1, FGF4, G6PC1, GAB1, GATM, GCKR, GJA1, GMPPA, GPD1, GPRIN3, GPS1, GTF2IRD2B, HAAO, HABP2, HEPACAM, HSDL2, IFI30, IFIT2, INSIG2, JAG2, KANK2, KIF20A, MCM10, MCM2, MFGE8, MKRN3, MRPL37, MYO9B, NFKB1, NGLY1, NIN, NKX3-1, NRDE2, PAK1IP1, PBK, PCCA, PLSCR1, PPP1CB, PPP1R3C, PRSS8, RAB4A, RHOF, RNH1, RPL31, RSPO3, SCTR, SEC11A, SERPINB3, SERPINF1, SLC16A1, SLC16A2, SPTAN1, SVIL, TBCEL, TMEM50B, TMPRSS3, TPGS2, TTPA, TTR, USP8, WSB2, ZBTB5, ZFHX3

Column: NIHMS74480-supplement-Supplementary_Dataset_2.xlsx-S1_Gene_signatures_List-Unnamed_51; NIHMS74480-supplement-Supplementary_Dataset_3.xlsx-S1_Gene_sets_full_List-Unnamed_51
Caption: lines and their corresponding parental tissues against 159 published cancer gene-sets (Fig. 3d and **Supplementary Datasets 2**)
Genes (96): ACADSB, ADGRF1, ADRA1A, AGO2, ALAS1, ANO1, ARL4A, ARSA, ASPN, BAAT, BPHL, CAND2, CAV1, CCNB1, CDH1, COL7A1, COLEC11, COXFA4L2, CRLF2, CRYGS, DAP3, DCT, DPP4, EPHX2, F12, FA2H, FAM227B, FBXO2, FBXO8, FDFT1, FGF7, FMO3, GALM, GHRHR, GLYAT, GNL3, HMGCR, HSP90AA1, IGFALS, ITGA9, KRT8, LAMB3, LCN2, LEPR, LIPG, LPA, M6PR, MAL, MAL2, MFGE8, MTARC1, MTNR1A, NABP1, NNT, NPEPPS, NR5A2, NSMCE2, ORM1, PCDHA12, PCSK6, PDGFD, PHYHIPL, PITPNC1, PLA1A, PLG, PPP1R13B, PTGR3, PXYLP1, RAB27B, RCN3, RDH5, RHBDF1, RPL17, RPS3A, SAT2, SCG5, SELENBP1, SLC12A2, SLC26A1, SLC29A1, SMAD3, SMC4, SOD1, SPG11, SULT1C2, TDO2, TES, TFF3, THRSP, TIMM44, TSHZ1, TSPYL5, UBE2S, UBE3C, UBR5, UGCG

Column: NIHMS74480-supplement-Supplementary_Dataset_2.xlsx-S1_Gene_signatures_List-Unnamed_52; NIHMS74480-supplement-Supplementary_Dataset_3.xlsx-S1_Gene_sets_full_List-Unnamed_52
Caption: lines and their corresponding parental tissues against 159 published cancer gene-sets (Fig. 3d and **Supplementary Datasets 2**)
Genes (91): AADAC, ACCS, ADH1C, AGXT, AKR1C4, ALCAM, ALDOA, AMIGO1, APCS, BIN1, C9orf72, CAT, CAV2, CCDC80, CEP128, CLCN3, CRIPTO, CSAD, CTSE, CXADR, CYP7A1, DDX31, DGCR2, DLGAP5, DNASE2B, EFEMP1, EPCAM, EPRS1, FGF9, FILIP1L, FKBP3, G3BP2, GOT1, GPC3, GSTT1, HGD, HMGB2, HNRNPC, IFNA13, IFNGR1, IGFBP1, IGFBP6, ITIH2, KCNQ1, KLF5, KLHL7, LPL, MAP4K4, MAPKAPK2, MAT1A, MMP12, MOBP, MOGAT1, MPPED1, MSRA, NDC80, NEK3, NR1H3, OLFM2, OR4M2, PBX3, PDK1, PKLR, PSMA6, RASGRP1, RFC3, RGS10, RPL23, RRP1B, SLC22A4, SLC23A2, SLC38A3, SLC3A1, SLC67A1, SMNDC1, SOD2, SORBS2, SOX13, SPIC, SPZ1, TNNT3, TPBG, TPCN2, TRIP4, TUBG1, TYW2, VAMP3, VDR, VIPR1, ZBTB20, ZDHHC14

Column: NIHMS74480-supplement-Supplementary_Dataset_2.xlsx-S1_Gene_signatures_List-Unnamed_53; NIHMS74480-supplement-Supplementary_Dataset_3.xlsx-S1_Gene_sets_full_List-Unnamed_53
Caption: lines and their corresponding parental tissues against 159 published cancer gene-sets (Fig. 3d and **Supplementary Datasets 2**)
Genes (89): AASS, ACAA2, ACTR2, ALDH3A2, AOC3, AP1S3, APOF, ASL, ATP6V0B, BAX, BCLAF3, C4BPB, CCZ1, CD24, CDC6, CDCA8, CDK1, COBL, CPN2, CYP2C19, CYP2F1, CYP4A11, DEPDC1, ELK4, ETS2, FAM169A, FMO3, FN1, FOSL2, FXYD3, G0S2, GPN1, GSTM1, HACL1, HAGH, HDAC11, HMGA2, HNRNPC, HSD17B8, HSF2, IL7, IQGAP3, ISYNA1, ITGA8, ITIH1, JMJD8, KGD4, KIAA1191, KIF2C, KPNA4, LAMC1, LAMP3, LPP, MAML2, MAPKAPK2, MET, MLYCD, MRE11, NBAS, NME2, NRARP, NRK, NUBPL, PACRGL, PDZD2, PERP, PKM, PLAT, POFUT2, PROS1, PTGDS, RCL1, RPL36, RPS24, SCLY, SCYL1, SERPINA4, SLC16A14, SLC35F2, SPTAN1, SPTBN2, ST3GAL6, SULT4A1, TAGLN2, TMT1A, TSPAN13, UGT1A6, VNN1, ZFHX4

Column: NIHMS74480-supplement-Supplementary_Dataset_2.xlsx-S1_Gene_signatures_List-Unnamed_54; NIHMS74480-supplement-Supplementary_Dataset_3.xlsx-S1_Gene_sets_full_List-Unnamed_54
Caption: lines and their corresponding parental tissues against 159 published cancer gene-sets (Fig. 3d and **Supplementary Datasets 2**)
Genes (90): AASS, ACSL6, ADGRF1, ADSL, ALDH1L1, ANO1, AR, ARID3A, AZGP1, BIK, BMP4, BPI, C5, CBFB, CCAR1, CENPU, CEP89, CHAC1, CORO1C, CRAT, CTSL, CTTNBP2, DIMT1, DMPK, DNAAF10, EGFLAM, EGFR, EPHX2, FOSL1, FRG1, G3BP1, GEM, GNAS, GOT1, GPR137B, GYS1, HACD1, HBP1, HNRNPK, HSD11B1, HSPD1, IGF2, IGFBP1, IL1RAP, ITIH1, KIF11, LIMA1, LIPC, LPA, MDFIC, MEF2C, MFGE8, MLEC, MLPH, MORF4L2, MRPL41, MS4A3, NFYC, NOL7, NR6A1, NUCB2, NUP205, NUSAP1, OTC, PAWR, PDGFA, PHYH, PKM, PNKP, POLE2, PRP4K, PSMC3, PTPRR, RGS16, RPL31, RPLP0, RTCA, SERPINE2, SLC16A2, SLC1A5, SLC7A1, SNRPC, SPPL3, TAF7L, TDO2, TRAF6, UBD, UGT2B4, UTP15, VCL

Column: NIHMS74480-supplement-Supplementary_Dataset_2.xlsx-S1_Gene_signatures_List-Unnamed_55; NIHMS74480-supplement-Supplementary_Dataset_3.xlsx-S1_Gene_sets_full_List-Unnamed_55
Caption: lines and their corresponding parental tissues against 159 published cancer gene-sets (Fig. 3d and **Supplementary Datasets 2**)
Genes (87): ABCA7, ACAT2, ACTR6, ADRB2, AKAP13, ARHGAP18, ATOH8, BCOR, BHMT, CA5A, CCL19, CEACAM1, CIDEC, CLDN14, COBLL1, COL4A5, CREB5, CRP, CTRC, CYP4B1, DBNDD2, ECT2, EIPR1, ELANE, FOXN1, FOXP1, FXR1, FZD2, GMFG, H4C1, H4C15, HCN2, HSD17B10, HSPA5, IDI1, IGF2BP1, IGFALS, INMT, JAG1, KRT8, LAMB1, LAT2, LIN28A, LPCAT1, LPIN2, LY6D, MAT1A, MATR3, MRPS31, MYC, MZB1, NCOA2, NDUFAF1, NDUFB10, NFE2L3, NFIB, PEBP1, PF4, PLEK2, PLXDC1, POU6F2, PPARD, PPARG, PPP1R16B, PTPN12, PTPRE, PXMP2, RGN, RGS5, RNASE3, RPL12, RPS16, SERPINC1, SFI1, SLC39A6, SLC4A11, SLCO2A1, SLFN12, TAX1BP3, TBCA, TLN1, TMEM243, TNNC2, TRMU, TTPA, UNC13B, WARS1

Column: NIHMS74480-supplement-Supplementary_Dataset_2.xlsx-S1_Gene_signatures_List-Unnamed_56; NIHMS74480-supplement-Supplementary_Dataset_3.xlsx-S1_Gene_sets_full_List-Unnamed_56
Caption: lines and their corresponding parental tissues against 159 published cancer gene-sets (Fig. 3d and **Supplementary Datasets 2**)
Genes (85): AGXT2, AKR1D1, ALDH3A2, ANXA1, ARG1, ATXN7L3B, BCL2A1, CAT, CCDC170, CCR10, CDH1, COL4A2, COQ3, CRISP2, CST3, CTNNB1, CTSB, CYLD, CYP1A2, CYP27A1, DAPP1, DDIT4, DOP1B, DYSF, EXOC2, FMO4, FRAT1, GCGR, GCHFR, GCLC, GEM, H1-2, HAUS1, HMGA1, HNRNPR, HOMER2, HTATIP2, IARS2, IFNGR1, IL1RAP, KIF11, KIFAP3, KLHL13, LRRFIP1, LSM1, MAD2L1, MBL2, MCM5, MEP1A, MKKS, MLXIPL, MTRR, NCAPG2, NCK2, NDRG1, NETO2, NHP2, NUFIP2, NUP35, ORM2, PALMD, PANX1, PCK1, PDE4A, PNPLA7, PPP1R42, PTGFRN, RASL11B, RGN, RPS9, SALL2, SAPCD1, SLC27A2, SNX22, SORD, STAT4, TACC1, TCEAL9, TMEM121, TMEM176B, TMEM37, UGT3A2, UNC5B, WWC1, ZNF189

Column: NIHMS74480-supplement-Supplementary_Dataset_2.xlsx-S1_Gene_signatures_List-Unnamed_57; NIHMS74480-supplement-Supplementary_Dataset_3.xlsx-S1_Gene_sets_full_List-Unnamed_57
Caption: lines and their corresponding parental tissues against 159 published cancer gene-sets (Fig. 3d and **Supplementary Datasets 2**)
Genes (83): ABCA9, ADAMTS4, AFP, AMACR, ANG, ANLN, AREG, ARHGAP10, BEX3, BHMT, BTG2, CCNB2, CD8A, CEMIP2, CMA1, COMMD3, CTNS, CWC25, CYP2B6, CYP7B1, DEFB1, DHODH, DOCK4, ECI1, EFEMP1, ELANE, EPG5, ETHE1, ETS2, FBXO2, FRZB, FUT8, HABP2, HAO1, HEBP2, HKDC1, HOXD10, ID1, IFNA6, ITIH4, KIAA2013, KRT7, LCN2, MMD, MYEOV, MYH1, NAGS, NAT2, NTAN1, OR4N2, PDCD2, PLD1, PLIN2, PLS3, RARG, RARRES1, RCOR3, RPS6KC1, RPSA, RSL24D1, RUNX2, S100A9, SCD, SEMA6A, SESN2, SLC16A2, SLC20A2, SLC37A4, SMAD2, SORBS2, SPAG11B, SPAG5, SPOCK3, STK3, TCF19, TJP2, TP53RK, UBR2, UQCRH, USP14, ZNF519, ZNF83, ZPLD1

Column: NIHMS74480-supplement-Supplementary_Dataset_2.xlsx-S1_Gene_signatures_List-Unnamed_58; NIHMS74480-supplement-Supplementary_Dataset_3.xlsx-S1_Gene_sets_full_List-Unnamed_58
Caption: lines and their corresponding parental tissues against 159 published cancer gene-sets (Fig. 3d and **Supplementary Datasets 2**)
Genes (83): ABCA6, AK5, ALAS2, AMY2A, ANK3, ARF5, BPNT2, CDH17, CDR2L, CFHR3, COL1A2, CP, CYP26A1, CYP4F3, CYP7A1, DCXR, DHRS7, EFNA4, ENAH, ENPP2, EXOSC4, FGB, FKBP11, FOSB, FRK, FST, FZD1, GSTA4, HMMR, ID3, IDH2, IGFBP2, IGFBP3, IL1R1, ITGB1BP1, KCNK1, KCNK2, LAMC2, MACROD1, MAGI3, MFGE8, MUC3A, NARS1, NLN, NOL12, NPM1, NR1I3, NUPR1, NXT2, OR10J5, PDE2A, PELI1, PEX11G, PIGP, PITX2, PLSCR1, PPCS, PPP1R1A, PPP2R5A, PRKAB2, PRUNE1, PTK6, RAD51B, RALB, RARRES1, SNAI2, SOD2, SOX9, SPARC, SPTAN1, TDO2, TGFB1I1, TIAL1, TM7SF2, TNPO3, TOR1AIP1, TPX2, TRIM49, UBXN7, USP54, WDR83OS, WEE1, WHR1

Column: NIHMS74480-supplement-Supplementary_Dataset_2.xlsx-S1_Gene_signatures_List-Unnamed_59; NIHMS74480-supplement-Supplementary_Dataset_3.xlsx-S1_Gene_sets_full_List-Unnamed_59
Caption: lines and their corresponding parental tissues against 159 published cancer gene-sets (Fig. 3d and **Supplementary Datasets 2**)
Genes (80): AIPL1, ALDH3A2, APCS, AQP8, ARHGAP18, ASGR1, C4BPA, CBR3, CCDC47, CCT8, CD63, CERS4, CFI, CHSY1, COL3A1, CUL4A, DECR2, DUSP5, E2F8, EEIG1, EHMT2, EIF3A, EVL, EXOC7, FBXL5, FZD1, GCGR, GIPC2, GJB1, GPR171, HOXD4, HSP90AB1, IDI1, IFI44, IFNA1, IGF1, ILF2, IRF2, ITGBL1, JUN, KLHDC9, KRCC1, LGALS3, LIMA1, LIPC, MEX3D, MYO5C, NGFR, NRGN, NUDT6, OTUD4, POU3F2, PPIB, PSMA2, RANGAP1, RBFOX1, RBP1, RNF20, RPE, RPL12, RRM2, SAA4, SHMT1, SLC16A3, SLC22A3, SLC27A5, SLC37A4, SORBS2, SPP2, TDO2, TLE5, TMEM204, TMEM234, TPD52, TRAF6, TSPAN8, UXT, VEGFB, ZNF532, ZNF595

Column: NIHMS74480-supplement-Supplementary_Dataset_2.xlsx-S1_Gene_signatures_List-Unnamed_60; NIHMS74480-supplement-Supplementary_Dataset_3.xlsx-S1_Gene_sets_full_List-Unnamed_60
Caption: lines and their corresponding parental tissues against 159 published cancer gene-sets (Fig. 3d and **Supplementary Datasets 2**)
Genes (78): AAGAB, ABCB1, ADCY9, AIG1, ANGEL1, APOC3, ARCN1, ATP2A1, ATP2B1, BCL2A1, BMP4, C8B, CCL21, CES1, COL4A1, CSK, CTCF, CYP2C9, DDX3Y, DGKZ, DHCR24, EGR2, ELOVL4, EMC1, ETS2, EXOC6, FABP4, FAM168B, FASN, FZD2, G6PC1, GPR160, HAO1, HMGA1, HMGCS1, HRG, IFI27L2, ITPR2, KRT8, LDLR, LGALS1, LPL, LYAR, MACIR, MEST, MRS2, NCK2, NDRG1, NDUFAB1, NETO2, NR1H3, NSD2, ORM1, PACSIN1, PAICS, PLAT, PLG, PMM1, RFC5, RIOK3, RMI1, SEPHS1, SLC44A3, SLC47A1, SLF2, TACC1, TBPL1, TEK, TNFRSF21, TRIM29, TRPV2, TSKU, TUBB6, UNC119B, VAMP7, YAP1, ZCCHC24, ZRANB3

Column: NIHMS74480-supplement-Supplementary_Dataset_2.xlsx-S1_Gene_signatures_List-Unnamed_61; NIHMS74480-supplement-Supplementary_Dataset_3.xlsx-S1_Gene_sets_full_List-Unnamed_61
Caption: lines and their corresponding parental tissues against 159 published cancer gene-sets (Fig. 3d and **Supplementary Datasets 2**)
Genes (79): ABCC10, ABCC5, ACSM3, AQP9, ARRDC3, B4GALT1, BRD3, BUB1, C9, CD63, CD74, CEP350, CEP68, CHLSN, CHML, CMC4, COCH, COL5A1, CRABP2, CRYL1, CYP2A7, CYP2C9, DEPDC7, DYNC1I1, EBF4, EBPL, EIF2B1, ETS1, F9, FDX1, FLNB, FZD3, GADL1, GLIS2, GOLGB1, GTSE1, HP, HSBP1, HSD11B1, IGBP1, INHBE, IPO5, KHK, KIF11, KIF3B, KNG1, MAD1L1, MBL2, MSL1, MT2A, MTHFD1, MTHFD2, NECAB2, NME7, OTC, P3H4, PCK2, PDGFA, PFKM, PHF5A, PIGF, PTPN21, RACK1, RARRES1, RDH16, RGS10, SIGIRR, SLIT3, SNRPF, SOX4, SRP72, TAGLN2, TIPE1, TJP3, TP53, TRPV2, UBE2T, ZNF423, ZNF532

Column: NIHMS74480-supplement-Supplementary_Dataset_2.xlsx-S1_Gene_signatures_List-Unnamed_62; NIHMS74480-supplement-Supplementary_Dataset_3.xlsx-S1_Gene_sets_full_List-Unnamed_62
Caption: lines and their corresponding parental tissues against 159 published cancer gene-sets (Fig. 3d and **Supplementary Datasets 2**)
Genes (79): AKR7A3, ATP5PF, BDH1, BRD7, BYSL, C4BPA, C5orf46, CCDC54, CD74, CDCA3, CFLAR, CHML, COL1A1, COL4A5, COPS3, CPT1C, CRAT, CYP2F1, DAD1, DDR1, DUSP6, ELAVL1, ENPP5, ETS2, FGF8, FHIT, FMNL2, FZD4, G0S2, GDI2, GOT2, H2AC11, H2AC12, H4C3, HGFAC, HMBS, HSPB3, IGBP1, KYNU, LCP1, LDLR, LECT2, LPCAT3, LY6D, LYPLA1, MAOA, MAP3K6, MCL1, MGMT, MGST1, MRPL45, MT1M, MYH14, NR1I3, OAT, PLEKHB1, PNPLA7, PPP3R1, PPP4R3A, PRDX4, PRRC2C, PYGB, RGS1, RHEB, RNASE4, SCAMP1, SENP2, SLC1A1, SMYD2, SNRPE, SQLE, STAB2, STMN1, SULT1B1, TBX3, TIMM8A, TKTL2, TSC22D1, TTC9

Column: NIHMS74480-supplement-Supplementary_Dataset_2.xlsx-S1_Gene_signatures_List-Unnamed_63; NIHMS74480-supplement-Supplementary_Dataset_3.xlsx-S1_Gene_sets_full_List-Unnamed_63
Caption: lines and their corresponding parental tissues against 159 published cancer gene-sets (Fig. 3d and **Supplementary Datasets 2**)
Genes (76): ABCC10, ABCC2, AHCTF1, ALDH1A1, APCS, APOC3, ASAP2, ATG3, B3GNT5, BHMT, CBX7, CCN2, CD164, CDCA8, CELA1, CIDEC, CPS1, CRYZ, CS, CTSS, CWF19L1, DDX60, DEK, EI24, EIF4A3, ELF4, ELOVL2, F11, F13B, FZD5, GLUL, H2AC4, HAPLN4, HNRNPU, HOOK1, HSD11B1, LBR, MED7, MIDEAS, NAP1L3, NNT, NPY2R, OCSTAMP, OR52D1, PAK1IP1, PCK1, PHF23, PLAT, PSME3, PYGL, RAB31, RABAC1, RAD50, RHOB, RNFT1, SCG5, SCIN, SELENBP1, SH3YL1, SLC1A3, SLC25A37, SLC2A3, SLC7A2, SMARCA1, SNCAIP, SRSF4, ST18, TM4SF4, TMSB4X, TNFRSF10B, TRPV2, TTPA, TUBB2A, VKORC1, ZG16, ZNF257

Column: NIHMS74480-supplement-Supplementary_Dataset_2.xlsx-S1_Gene_signatures_List-Unnamed_64; NIHMS74480-supplement-Supplementary_Dataset_3.xlsx-S1_Gene_sets_full_List-Unnamed_64
Caption: lines and their corresponding parental tissues against 159 published cancer gene-sets (Fig. 3d and **Supplementary Datasets 2**)
Genes (76): AEBP1, ALDH7A1, ALDH9A1, AQP11, C1R, CBS, CBX3, CDC14B, CELF3, COPA, CTBP2, CXCL1, CYP2E1, DDR1, DEFB1, F3, FABP4, FCN2, FN1, FPGS, FZD6, GCKR, GLS2, GLUD2, GPR37, GSTO1, GSTZ1, GTF2B, H2BC12L, HNRNPA0, HOOK1, HSPB6, IL17RB, ITIH2, KCND3, KCNJ8, MGRN1, MGST1, MPZL1, MTF1, NAA60, NHSL2, NLRP1, ORM2, P3H2, PDE1A, PFKFB1, PHLDA2, PHLPP1, PHYKPL, PKM, PMAIP1, PPP4R1, PTH1R, RBM34, RMDN1, RNPS1, S100P, SCRN1, SERPINA6, SLC2A2, SLC39A14, SOX4, SULT2A1, TCIM, TK1, TNFSF12, TNNC2, TRIP6, TSN, UBAP2, VTN, WNK4, WT1, YEATS2, ZMYM6

Column: NIHMS74480-supplement-Supplementary_Dataset_2.xlsx-S1_Gene_signatures_List-Unnamed_65; NIHMS74480-supplement-Supplementary_Dataset_3.xlsx-S1_Gene_sets_full_List-Unnamed_65
Caption: lines and their corresponding parental tissues against 159 published cancer gene-sets (Fig. 3d and **Supplementary Datasets 2**)
Genes (77): ABCG2, ADRA2B, AGRN, AOPEP, ARHGAP9, ATF1, BBX, C8B, CAV2, CBS, CCDC14, CCNB1, CCND1, CDCP1, CKLF, CYP2J2, CYP4F2, DESI1, DMAC2, DNTTIP1, DUSP3, EPHB2, FAT3, FBXO5, FOS, FZD7, GNB1, GOT1, GPC6, GPT, GTF2A2, GTF2H1, H2AC15, HIPK1, HSPH1, IARS1, IL1R1, ITGB2, LAD1, LAPTM4A, LRP2BP, LRRC31, MAFF, MAP2K2, MCM7, MMP19, MYH7, NAGS, NAP1L1, NAPRT, NAV2, NBPF11, NQO1, OTC, PADI4, PCOLCE2, PEX11A, PGF, PKM, PLA2G4C, PPM1G, PTGES3, PTPRO, RBM39, RGS18, RNASE6, ROCK2, SGK1, SLC22A11, SLC30A1, SLC35D1, TAC3, TBC1D30, TDO2, TM4SF1, TRIO, WDR83

Column: NIHMS74480-supplement-Supplementary_Dataset_2.xlsx-S1_Gene_signatures_List-Unnamed_66; NIHMS74480-supplement-Supplementary_Dataset_3.xlsx-S1_Gene_sets_full_List-Unnamed_66
Caption: lines and their corresponding parental tissues against 159 published cancer gene-sets (Fig. 3d and **Supplementary Datasets 2**)
Genes (74): AARS1, AASS, ARMC8, ATF5, B4GALT3, BRPF1, C3orf52, CAT, CBR3, CCNF, CENPH, CEP55, CIT, COL15A1, COL6A3, CPED1, CPT2, CROT, CYB5R1, CYP26A1, CYP8B1, DDR1, DHCR24, DPCD, DPYD, EEF1E1, ELOVL5, FABP4, FITM1, FXYD3, FZD8, GJA1, GSN, HARS2, HNRNPH3, IL1RAP, KHDRBS3, KIF1B, KLK5, KRT73, LHCGR, MAOA, MASP1, MDM2, MEP1A, MPZL2, NCOA4, NT5E, OR10S1, PCDH20, PKHD1, PON1, PROCR, PXDN, RAX, RHOU, ROGDI, RPA2, SERINC2, SERPING1, SLC6A16, SLC6A8, SRSF7, ST18, ST3GAL6, TMEFF1, TMEM237, TSPAN5, UAP1, UMPS, USP33, UTP18, VNN2, VSTM4
